Paper: PMC12552452
Gene lists read by software from the paper's tables and supplementary files (Rummagene). Names were converted to human gene symbols, whatever the organism studied; row order is not kept.

Column: 41419_2025_8093_MOESM1_ESM.docx-1-Gene
Genes (13): ACSL3, ATG3, ATG5, ATG7, BECN1, CPT1A, CPT1B, GAPDH, LIPA, MAP1LC3B, SQSTM1, TM9SF1, ULK1
